Gene lists read by software from the paper's tables and supplementary files (Rummagene). Names were converted to human gene symbols, whatever the organism studied; row order is not kept.

Genes (15): CYP2R1, CYP3A4, RXRB, CYP27B1, CYP11A1, VDR, GC, CYP27A1, CYP24A1, FGF23, CYP1A1, RXRA, PTH, TNF, CASR
Column: srep40593-s1.doc-0-Gene; srep40593.nxml--Acronym
Caption: Supplementary Information

Paper: PMC5228186
